Paper: PMC12213562
Source: Rummagene, which extracts columns of genes from supplementary tables. Genes are given as human symbols even where the study used another organism, and not in the table's order.

Column: Table2.docx-1-Search_ID; Table2.docx-4-S37
Genes (19): FAU, HTR1E, PSMD1, RPS13, RPS15, RPS16, RPS17, RPS18, RPS19, RPS20, RPS21, RPS23, RPS24, RPS25, RPS26, RPS27, RPS28, RPS29, RPS5
